Paper: PMC12663003
Gene lists read by software from the paper's tables and supplementary files (Rummagene). Names were converted to human gene symbols, whatever the organism studied; row order is not kept.

Column: mmc1.pdf-1-Gene; mmc2.pdf-7-Gene
Genes (14): CRBN, FBXO21, FBXO27, FBXO41, FBXO6, FBXW11, FBXW12, FBXW5, FBXW9, SKP2, SOCS1, SPOP, VHL, WSB1

Column: mmc1.pdf-1-synonyms; mmc2.pdf-7-synonyms
Genes (7): FBXO21, FBXO41, FBXO6, FBXW11, FBXW12, SKP2, WSB1
